Paper: PMC3835731
Gene lists read by software from the paper's tables and supplementary files (Rummagene). Names were converted to human gene symbols, whatever the organism studied; row order is not kept.

Column: pone.0081032.s001.xlsx-miRHiC-GSE19804-LUCvsN-cluster
Caption: of the miRKM inferences are covered by miRHiC. The details results are provided in **Table S1**  The detailed results of miRHiC, GSEA, HG-test, miRDeG and miRKM.(XLSX)  Click here for additional data file
Genes (9): C12orf57, C2, C3, C4A, C5, C6, C7, C9, SUPT20H

Column: pone.0081032.s001.xlsx-miRHiC-GSE22058-HCCvsN-cluster
Genes (8): C12orf57, C2, C3, C4A, C5, C6, C7, C9
